Gene lists read by software from the paper's tables and supplementary files (Rummagene). Names were converted to human gene symbols, whatever the organism studied; row order is not kept.

Genes (1256): MICAL3, EGR3, FMR1, SEMA4F, CXCL13, CLSTN3, CST4, USO1, TULP1, MCTS1, PPM1F, ASCL1, ANP32B, MBD3L5, NELL1, RARA, NCAM1, ZFYVE27, RND1, HTR2C, THBS1, SMAD4, TUBB, SNAP25, HLA-DRB3, CALM3, PLN, PSMB7, MTHFD1L, PIGY, HNRNPK, SULF1, KMT5C, NDUFS3, STXBP2, ANXA5, ADORA2B, INCENP, APOC1, MRPS7, KCNT1, NOS3, COCH, NANOS2, VPS33A, CUL4B, RFX4, TGFB1, MYOCD, OS9, PROX1, PI4K2B, COMMD7, L1CAM, AVP, P2RX7, PPIL3, GSDME, KCNE1, CUL9, NME2, B3GAT1, PSME4, UGT1A9, TPCN1, SLC39A13, GAL3ST4, PSMD4, TRPS1, CDK6, EGFL7, CA2, LYVE1, DSCAM, MYO3B, LRP6, TBR1, BAP1, NEIL3, PAX8, COX7A1, RAB3B, LHX1, SOCS2, S100A14, OR12D2, SLC26A3, CDK16, PCYT1B, FABP6, PROZ, GAS6, MBP, DCLRE1C, CCNH, SLC1A3, EYA1, IL6, TGFBR1, AREG, PLCG2, INPP5J, VAV3, EPHA2, ARL6IP5, MBD2, PSMC6, MAP3K20, ME3, VTI1B, LRRC46, RIMS2, RPL35, CRYBA2, LEF1, ITPKB, PSMB11, RPL12, MAPK3, ECRG4, CREB3, TFDP1, TAF1C, TBC1D22B, FBN1, RIPK2, SLC5A9, CLOCK, PIGK, FOXQ1, TNPO3, KRTAP5-1, EGLN3, MPC2, PLA2G10, EXOC7, AKAP7, FGF1, NRL, UTP25, NBAS, ATP5PF, CST1, MID1IP1, RAB29, VAV1, TERF1, ITGB1BP1, AKR1A1, PDGFRA, SYT3, TGOLN2, PSMD3, DHRS9, ANO6, AXIN2, DBF4B, IL2RB, IL27, KDM5A, TYRO3, FBXO10, HNF4A, TMEM184A, CDH1, TGFBI, FBXO27, RHO, PTAFR, OR4K5, NEDD4, ZEB1, DVL2, XRCC2, PSIP1, MPZ, SPRY2, CUL1, CALCOCO2, SPIDR, ANXA1, CNR1, NDEL1, SPTB, IFIT2, CDC42, PLAUR, CDON, MNS1, NRBP1, MAPK1, ECE1, TBX2, ACTN2, OAS2, FMN2, KCNJ5, GGTLC3, CTRL, EIF2B2, SMC3, ERCC1, NOX3, PHC3, PSMB4, BAIAP2L1, SMC5, GBX2, SYNCRIP, IL33, SPN, CTNND2, MMRN2, PRKCQ, GAL, USP42, GRK6, ELP2, CHMP4A, SYT11, CLN3, AQP8, RBFOX3, EGF, GRB2, PLXNB1, CFTR, NPHP4, TSPY4, DNAAF6, NPPA, NMUR2, AKR1E2, ENG, DNM2, WNT9B, CHRM5, ZBED6, RAB13, TCAP, CST8, GOSR2, ESR2, C2CD4C, NRCAM, KLF10, SLC5A1, YBX3, ISCU, CHST1, MNT, FGF13, INHBA, RTN2, MLF1, SRD5A2, IRS1, PRIM2, PRKACA, TAF7L, KIF26A, CITED1, FURIN, PCSK1, TNNT2, XRCC3, HSPA4, GNG12, IRS4, CXCR6, SGIP1, PQBP1, CERCAM, MVB12A, NCKAP1L, ADIPOQ, ACP5, CR1, ALKBH4, HRH2, PPP2R3A, GUK1, KCNU1, PSMA3, CHEK2, CTCF, YWHAH, PSMD9, PRKAA1, PEX16, OPN1LW, CSNK1D, PRKRA, SEMA7A, USP49, KIF11, TNFSF14, TBL1X, RNF5, MCOLN3, PTPN22, GOPC, NOS1, PPP1R15A, PECAM1, GPX1, IMPA2, ATP5IF1, E2F2, SLC43A1, CYP1B1, VAMP7, CASP12, TMLHE, NOD2, FZD1, KCNC1, CHKA, B9D1, FUZ, VAC14, ENPP1, BMP7, NR2E3, ZWINT, FZD2, TMOD1, PPP3CA, SMO, ALOX15, THY1, TH, PSMD11, ENDOD1, TBX21, CBX5, IGLL5, MST1R, RAB27B, CAV3, FZD5, FGG, SERPINF1, MEX3C, TRIM13, GRAP2, SSH3, NNT, RPL6, ABRAXAS2, BANF1, RHOU, SHANK2, ATG101, H4C14, SND1, SLC25A14, NTSR1, PIK3CG, HOXB13, PCLO, CYGB, GABRG3, SCT, AFG3L2, SYT2, HOXD3, TMC1, ADCY4, MEF2C, PLCD1, HGS, ESRRA, BBC3, PSMD1, BUB3, P2RY4, EEA1, HSPE1, ESCO2, LRPPRC, APAF1, DNAJC19, CCL3L3, ERLEC1, UCP2, E2F4, OFD1, IFNA10, SMARCA2, HNF1B, FGF14, EFNB2, PRICKLE2, HLA-E, P2RX3, XCL1, SLC17A7, ELOVL1, EFNA5, DCTD, SGPP1, GPAM, OR13A1, SEMA3E, SERPINF2, DCP1A, RPL10, ANK2, TNFAIP1, PIK3C3, SLC24A4, CHD6, GHRHR, TRIM71, FOXJ1, GHRH, GRTP1, SARNP, IL4, CXCL12, PDGFD, APC, HLA-DPB1, TOR2A, HTRA4, WFS1, PFKM, SLC9A1, DEFA1, POLR2H, PRKCZ, ADM2, HLA-G, STC2, G6PC2, UTP14C, PLEKHB1, STK38, LMLN, FHL2, PTPN2, GCA, TNFRSF10B, CALML6, HSD17B4, FGF16, MFAP4, MYH13, FNIP1, ITPR1, FBXO6, EML1, PTGS2, KCNA4, FGFR1, SNRPA, GREM2, PKIG, IFT20, FLI1, PSMA7, EDC3, ALG6, KNL1, RPS16, MAPK14, TEX11, OR10J1, RENBP, CHMP6, ITGA7, NCS1, TARBP2, BBS2, ELL, RPS6KA2, SPA17, ITGA5, FGF6, NDUFB10, SLC8A1, EPS15, LTA4H, CBL, NOD1, ACTN3, CEP126, SORT1, BIRC7, SLC13A5, GLUL, ETFBKMT, PSMD6, FGF12, DEFA1B, GNAI1, CCND1, PLD2, ADAM15, DPAGT1, BTLA, PTPRD, TGM7, ACER1, KCNB1, MTAP, OR2F1, CCT6A, BAX, MAP3K5, MRPS15, WNK3, FLRT1, CA4, TMEM88, RAD21, MMP13, IRS2, RTN4RL2, SLFN14, CEACAM1, GNAO1, KDM3A, FBXW7, KCNE2, RNF43, DROSHA, PPP6C, VCPIP1, SLC25A6, PEX13, BRAF, TNRC18, MAD2L2, LATS2, CARD9, STK11, UBE2L6, NRP1, TRAPPC1, SOD1, VDR, HABP4, MYOC, RPL3, ACAD10, DPP4, GABRG2, DENND6A, CCDC62, CCL4, CELF1, ADSS1, EEF2, RMI2, SOX2, NUP107, IL10, SIN3A, BMP3, PLCB3, PHLDB2, GPC1, CBR1, SKAP1, DRAM2, SEMG1, PTGDR2, CLCF1, CES3, ACAD11, APOE, IGFBP5, PSMC5, SNCA, PKD1, RETREG3, OTOF, ITIH1, UHRF2, AKAP3, RAB11FIP3, SLC7A8, FLT3, EGR1, DYNC1H1, CD81, RAB11FIP5, SDC4, HNRNPM, COL1A1, WAS, HOPX, MEN1, FSCN2, RHBDD1, RPS18, TGFB2, VPS18, PSEN1, RNF168, EFR3A, PREX1, PIK3R2, CASP1, TMEM175, SIN3B, IFNAR2, TSPY8, KLHL10, LEFTY2, PCDHGB7, SLC50A1, RNASEL, SULT2A1, MIF, RAX, SEMA6C, ATP6V0D1, MT3, PLXND1, PTEN, HOXA5, TMED2, TBCD, PSMC3, UNG, SOX15, MCM3AP, RAB11FIP4, GCG, NADK, CTNNB1, KRTAP4-2, PRKCB, TRIM59, TJP2, ADCY1, SELE, TRAF1, NTS, IFT80, PLP2, PIH1D1, TUBGCP2, TMEM109, SCAMP3, BCL2L1, CCN1, CSH1, DHODH, SCARA3, CCL2, NONO, PAX2, IFNW1, IL1RAPL1, TBC1D10A, C2CD5, ROBO1, BMP6, EXPH5, PTPRN, CFLAR, MEIS2, DUSP21, MCEE, ATP6V0A1, FZD4, GTF2I, UBR7, LYST, SLCO2A1, RCAN1, NR1H3, PREX2, TREM1, STXBP1, CABP1, BCL2, SOX10, DNAH6, GMNN, PTGIS, RPS15, GMFG, ONECUT1, PPP3CB, KLF11, RACGAP1, CFAP298, BIRC2, PPP2CA, GRIK5, FBH1, CD86, DOC2B, SCN4A, PPARA, ZP3, CACNA2D3, SLC35B2, TAF9, PIK3CA, RASA1, TDRD9, TOPORS, DTX1, CCNDBP1, NPHS2, IFNG, PAK5, GAMT, CRYGD, POM121, CFAP54, TNF, DKK4, POLR2D, PTPRC, CCDC102A, SLC6A5, EPHA5, BSND, EPGN, LYPD6B, CBX3, SLC36A4, PTPN1, KCNK1, COX6C, EIF3D, NELFE, FSHB, ZCCHC17, NFKBIA, COL1A2, KRAS, TRAF4, PSMD12, BAG6, UTP23, BDH1, BIK, TCIM, BCL3, PINK1, PRB3, MAGOH, SYT10, CARTPT, CHST11, STXBP5L, SNRPF, PRKCG, PF4V1, RAB8A, PPP2CB, CPT1A, TTC19, HMGB1, HDAC6, HSP90AA1, TNFSF9, PLCZ1, AGPAT5, RPS8, NR1D1, KDM1B, SLC9A3, FZD6, CHCHD1, SYNJ2, APOBEC1, CACNG2, CDC6, ETNK2, CAD, TET2, LINGO1, GCH1, CALM1, TBXT, PKD2L1, CXCR3, REM1, RDH16, PRKCA, MTF1, ZC3H12A, OR5L2, SST, EP300, FOLR2, LRRK2, TIMM17A, NDUFS1, DRD1, CCNE2, PYCARD, ANAPC2, SERPINE1, NAF1, FABP5, FRK, CD164, HTR6, DMTN, TPP1, EGLN1, ADO, POLG, CCL19, SLC35B3, NUMBL, RPS24, BANK1, ABCA1, SHC2, INPP4B, PSMD13, SULT1E1, MTHFD2, KIF7, UNC5A, ZW10, BECN1, PCNA, XPR1, HDAC5, MMP24, KASH5, GOT2, NAA50, CADM1, KCNK17, NKX2-5, ZNF217, SMARCC1, SFTPD, ETFDH, LIF, RAPSN, ARHGAP25, INMT, DIS3L, SEC62, TAF2, SPRED1, PDE3A, RHOA, C5AR1, GIGYF2, FAT4, STUB1, LIPG, CALCA, ROCK2, NUP98, U2AF2, RPL18, KAT6B, UHMK1, GPC3, DNAAF1, DCLK1, SLC26A1, IL3RA, ITGA2B, LILRB1, TRIM21, TIMP3, CASP9, MYO1C, SGSM2, PLK1, FBP1, ACACB, GATA2, CPLANE1, OR4D11, CCL21, RAPGEF2, WNT11, TSPY2, CXCL3, NHEJ1, COPS5, RRM2, SEC22A, ILK, F2RL3, SLC17A8, SMAD9, BDH2, NEFL, ROBO2, CYP4F12, GABARAP, IFT25, SLC6A15, UBE2B, MRPL42, SPACA7, CD40LG, SMAD6, OXCT1, CLK1, MAF1, RABGGTB, FERMT2, ABL2, PSMB2, RFX3, PLA2G15, KBTBD8, USP13, RBPJ, TMPRSS11E, TRIM38, TCF15, ADAMTS13, LARGE1, PCK1, HTRA1, SPART, SLC5A12, AVPR1A, DNAI2, ABT1, LSG1, GNA11, SATB1, RANBP9, JARID2, RBFOX2, ALAS2, PSMA4, RGCC, PTPN6, CLDN4, STX8, CLIP2, HLA-DOB, HAS1, MTERF2, ANP32A, FZR1, H2AC17, DDR1, VPS35, MSTN, ATG5, PKN1, RGS20, REG3G, KL, RANBP2, ALG1, ADRA1A, HACD1, SEMA3C, SCARB2, MRPS18C, PRDX3, USP14, TMEM38B, ACTRT1, NFKB1, ITGA9, SHH, ADA, CLDN18, ANAPC11, CCL15, FAS, SSTR1, GRHPR, OAS1, AURKC, CLCA2, SCLY, HRAS, ARHGDIB, ADCY5, AURKB, USH1G, TNFRSF13C, FFAR2, APC2, SH3GL2, PSMF1, SLBP, PLPPR4, TBXA2R, MGLL, ENPP7, ABI2, COL5A1, CNTN2, ACAN, CPE, KCND2, MAP2K1, FGF2, RPS6, CACNB3, ANKRD27, RTEL1, CDK5, PAPPA2, H2AZ1, LAMB3, FAM32A, SOX11, ABCB9, PYDC1, ARCN1, HIF1A, H2BW2, MYO7A, MOV10, HTR2A, LGALS9, TADA1, DNMT1, HNRNPR, CENPW, GNAS, PKLR, MRPS17, BTG2, WFIKKN1, TAB2, SMAD3, EXO1, DNPH1, FOXD1, TOP2A, NRG1, CSRP3, RAPGEF1, VIL1, CHUK, IL7R, MUL1, EML2, EDN1, CRYAB, RUFY3, NDUFB7, FOSL1, MEGF8, TMEM100, SPEM1, DHX58, PIP5K1A, UGT8, HYAL1, FOS, PLP1, ABCA9, DUSP15, DHX29, ACSL4, FGF22, CTC1, NINJ1, IWS1, YEATS4, CDK10, ADORA1, ALYREF, UQCRFS1, UBA52, MAPKAPK3, ROCK1, SYNGR3, RBM38, HDAC4, RPS11, GOT1, RGN, COPZ2, DCAF1, GPR37L1, TEX14, TSPYL5, KCNT2, NAGLU, AHSG, DRD2, COBL, SPTAN1, BAZ1B, PIAS3, SMAD5, TIAM1, SETMAR, PLPP1, STX2, TBXAS1, LTBP1, SLC13A3, LRRFIP2, PDCD4, ME2, CDKN1B, ACVR1B, VAX1, NTN1, RFNG, PSAPL1, MRS2, CYP4F2, STAR, PSMA1, WIPF2, AHR, CD180, MYH2, FKBP1B, SCN1B, DNM1L, SDK1, C1QTNF2, GSK3B, BCL6, PLAU, TRPM7, SLIT2, H3C1, KLRC2, HK1, IQGAP1, RANGAP1, SLC25A2, SLC17A3, APOD, PRXL2B, PSMD10, CALM2, OR11A1, PHKA2, SLAMF7, CEACAM16, ACP3, TBCCD1, ARRB1, SSB, STAT6, CRH, NTF4, TBP, WNT4, ADORA2A, ANAPC10, EFHB, COL18A1, NDUFA10, PAK2, GRIK3, SREBF2, YARS2, ITGB1, VSNL1, PUF60, KCNJ2, RIPK1, SMPD3, MAP2K4, CALR, ATP11C, BPIFA2, IL12RB1, SHANK1, PTK7, CDC7, WT1, AMHR2, CAST, GRK1, TRIM72, TMEM138, TTYH1, TNNI1, NR2F6, JUN, ACTN4, RAB17, NLGN4Y, TULP3, RSPO1, CACNG8, EPHA7, EGFR, UCHL1, CD14, NDUFA13, NR4A3, DLG1, CD109, IRAK3, BAK1, GRIN2B, MED13L, TADA2A, DNAJB6, HESX1, STC1, TLR8, ENTPD5, TIPARP, ARHGAP1, GBF1, PCDHA9, XRN1, ALOX5AP, CYP2C9, PIK3R1, SLC12A5, MFSD2A, NPNT, CLIC2, CAPNS1, KPNA4, HSPA1A, STK32A, PAF1, DRD4, TLR4, CNIH3, LBP, KDM6A, STK40, MYH11, TXNDC5, MTO1, AIMP1, RAB24, DMRTC2, TIMM10B, OXTR, RELT, ERBB4, ATR, B4GALT2, SNW1, FGF20, EIF4E, CD34, KLRK1, HAAO, ARRB2, SEH1L
Column: pone.0200003.s006.txt--Unnamed_116

Genes (1252): ADGRG1, ABCA1, ANKRD2, PKHD1, DNAJB2, NEK11, ITGA7, SFPQ, PIP4K2B, KLF2, PRDX5, ADRB1, SYPL2, CIDEB, HFE, LRR1, HCK, RARA, HSD11B1, MLLT11, C1QTNF1, ACSL4, POLR3G, OGFOD1, PSMD2, GNA11, SOD1, CUX1, OTOF, MAP3K7, IFNA6, TRIB3, VAX2, PRSS22, PSAP, RDH11, KCNN3, ETFB, NDST3, PPTC7, KIF18B, APOBEC1, ZNF613, SACM1L, HSPH1, TAAR8, CCDC40, PLA2G10, BRCA2, ATOH1, MYBBP1A, P2RX7, FZD3, TPD52L1, PTGIR, TC2N, SLC39A7, NPTN, ADARB1, DKK1, E2F1, HAUS8, KCNK5, ESM1, INHBA, NSMCE4A, EIF4E1B, PRDX4, TRPV4, CPNE6, TRIM11, ZAN, KMT2A, CACNG4, SIRT3, CTDSPL2, GRIA4, CDH2, XRCC5, SLC25A10, TCF7L2, EGFR, RNF31, LIG4, MIS12, GPR176, CASR, ADAM20, VSIG1, MRPL28, DHPS, SMUG1, MYADM, PFN3, PRELID1, DGKB, SATB2, DACT2, ARRDC3, KAT8, BEX3, CSNK2A2, TRADD, HDAC4, PLXNB3, FZD5, CXCR4, FGA, CEACAM1, NR4A3, COX8C, SLC19A1, ESR2, NDRG4, RGS9, P2RY1, RAB1A, CARM1, PIAS1, COL3A1, IRF1, CCNB1, CHRNB2, FZD10, NR1H3, SEMA6C, LLGL2, TGFBR2, ELOVL2, DBF4B, SLC35A3, SPON2, PRKN, THY1, DRD3, ADRB2, PKLR, KCNIP2, RPL34, SPICE1, PPFIA1, CYP2C19, BRAF, ABCE1, DNM1L, ADORA1, SERPINE2, SRF, HSD11B2, RAB7A, PRKX, PPP2R2A, LAMA1, LYZ, MAST3, RHOQ, ADIPOR1, NEDD4, GNPAT, TLR3, RPS27A, CAMK4, RAB3D, LEF1, SMAD7, NAT2, HPSE, TTLL9, PRNP, ADAM15, MRPS31, CNKSR1, CYBB, HMBS, PDE3A, SMARCA5, PDE6G, FGG, CFL2, ART4, NHLRC1, SLC25A17, EFHC1, SCN11A, SLC13A5, PLK5, APOA5, GHRL, NANOS1, NRXN1, SEMA6A, RPS19, TNFSF14, PPT1, DSCAML1, MCOLN1, MACROH2A1, SLIT3, PSMA2, PCSK9, KCNA3, STRC, CSPG4, RPGRIP1, MEN1, ROCK2, SDS, IQGAP1, IFT74, GDPD3, EML1, WNT2B, COL19A1, CDX2, DYNLL1, B2M, FHL2, BBC3, SCRT1, ATP5F1B, CMPK1, BAX, LY86, NKX2-5, RBX1, SLC6A3, XBP1, RNASE1, PRDM7, STIL, TRRAP, IFNAR1, WNK2, KNL1, SIX2, SERPINA3, AZU1, CCNE1, CC2D2A, NEK9, FCER1G, CCL26, JAK2, ERCC2, PROX2, SLC44A5, G6PC1, ALDOA, PRKACG, SPTA1, AP1M1, POMT1, CLIC4, ARF1, KLHL7, PCM1, RPS6KA1, CXCL14, HOXB4, GHR, CATSPER2, PEX13, ADAT2, PPP1CB, IL1RN, UBA52, MED17, PPM1D, TOM1, JUNB, TUBGCP3, FKBP1B, CPEB3, MEAK7, SAR1B, SLC6A16, DUSP14, XRCC3, PDS5B, SULT1A1, SPEN, ZFYVE16, B4GALT2, KCNIP4, KCNMB4, IFT46, ULBP3, CHD4, CLDN18, ATF2, IL18R1, BAG6, CALR, SDC2, IL17RB, DNMT3A, TCF21, SEMA3A, MSH5, RHOT2, C8B, DNAJC3, FYN, SPHK1, SLC28A2, ZFHX4, AKR1C4, JPH1, HERPUD1, GIMAP4, STX5, PGLS, SPHK2, ADCY7, THOC2, S1PR1, VSNL1, RBM4, CTDNEP1, LPAR1, TNKS, HLA-E, KIT, TBX1, PDGFC, H4C3, SFRP1, UPF1, CNIH3, EMP2, SRSF3, TOP3A, FLNC, CREB3, UGT1A8, UGGT2, PPBP, KCNJ10, USH1C, SLC10A3, CRIM1, KIZ, MTA1, CREB1, EPHA8, ANK3, STX4, BIRC3, RFX3, EIF2AK2, AJUBA, SHC1, PPP2R2C, PRPF6, KAT6A, GJA1, H2AC21, PHETA1, TWF2, ADA, FGF10, ARID1A, UGT2B4, CYP8B1, PAF1, RPGRIP1L, KCNT1, CCL7, ZDHHC15, BOD1L1, ACTR5, SHARPIN, NKX3-1, GGN, BASP1, ANAPC2, CCR2, ABI3BP, SYT2, DNA2, UGT3A2, BLOC1S6, APOBEC3D, IL13, SERP1, NGFR, MRM2, KERA, PAX6, APOBEC3G, GRIN2D, RAP1GAP2, LEP, CALM2, AP4S1, PANX1, ATP6V0A4, EEF2KMT, CCNT1, TBC1D32, PARD3, RBCK1, MED12, PTGIS, LRP5, NR4A1, ARHGEF6, IL23A, ADK, SPTB, GABRA5, RPLP2, BAG5, SERPINC1, APC2, PSMC3, KLF6, SNRPD3, GNA12, HAVCR2, RGPD5, RSPO4, DOK5, RNASEL, USP2, PDGFRB, PSRC1, TUBA1A, BCL2L11, CELF4, CLTC, POLR2I, ATP1A2, MYO5A, TFDP3, PFN1, CPOX, CDC6, ARHGAP30, CEMIP, SLC36A1, PML, EPHB3, BTBD2, SF3B5, EDEM1, TNFRSF11A, C1QTNF12, BMP1, BOC, PAPSS2, ANO1, PROC, NUP210L, SRPRB, GIPC1, MX2, TCEA1, KISS1, MASP2, HTR2A, IL6, FAM20C, EIF3I, IL7, BBOX1, FRS2, MAD1L1, SMPDL3B, FBXO38, CNGB3, INPP5B, SETDB2, TFAM, ARAF, SNRPB, ACTR8, MMP14, CCL19, PSMB3, NUP37, FGF12, TOM1L1, ZW10, KIFAP3, FAM20A, RPL30, GABRA4, ROS1, LBP, SRD5A1, TMPO, PCDH7, HOXC13, ARPC1A, MKKS, FOXH1, BHMT, NDUFS8, ARID4B, RIOK2, CARD8, AEBP2, EGLN1, WNT1, UMOD, SLCO4C1, EPHA7, RGS2, INPPL1, ESRRA, H3C4, CRHR2, USP17L2, NAXD, CARD14, GAB1, CDC20, MALT1, REC8, GPAA1, TNF, RPL23A, CFTR, HPX, MYO1G, CPSF3, CNOT6L, POU1F1, RPL22, PDPK1, SERPING1, FGR, NSF, EXOSC3, LTB, GAS2L3, PINK1, TNPO3, ARHGDIA, RPS6KA6, DDX3X, SLC10A4, CKB, ALDOB, OPRD1, AVP, VCPIP1, IL4, NOTCH1, TBCE, CPQ, PTPN6, TCIRG1, NPR2, WASHC5, CCL24, CD3G, IKBKG, CCNY, SIPA1L3, RAB26, MRGPRX2, MNS1, P4HA2, DENND1A, BCL2L1, MAPK3, RXRA, CACNB3, BRD8, BICD1, HMGB1, GATA4, FOXD1, LGALS9, ATP2C1, MTOR, SET, SFRP2, PRKAA1, UCHL1, MPDZ, PIK3CG, OR4L1, ENDOG, DDIT3, SPRTN, HES1, CHMP3, ENO2, EP300, NBN, LSM4, WFS1, ETV4, HSD17B7, SHANK3, WT1, FIBP, SEMA6D, YWHAB, MTUS2, PPARGC1A, H1-10, TOMM20L, BMP2, SAMM50, SARM1, MCTS1, RAN, SRI, FANCM, KANK2, PIGH, H2AB3, PTH, NBPF3, IFNA13, FARP1, ITGA2, TNFSF10, METRNL, SYT1, SLC2A1, APBA1, RAB2A, HAUS7, FLT1, CASP10, MICAL3, F2R, TMEM14C, RUNX1T1, ARSB, MYL6, BBS5, F2RL1, CSK, IFNA8, CLP1, PRTFDC1, ARL13B, CFH, PKIB, PFKFB1, ACAD9, WNT5B, KCNE3, SERPINF2, RAP1GDS1, NEURL1, ABCA5, PINX1, DHX36, GABRG3, HSD3B7, PPP2R1A, SACK1D, STK11, FYTTD1, PDE1A, PAX8, SZT2, EHMT2, GRP, MRPS16, SPATA31D1, PARK7, CSNK1D, APOD, SKA1, TNFSF4, RASGRP3, HSP90AA1, RHEB, CAMK1, SLC37A2, UBR7, SLC25A42, FAS, KCNJ11, IL12A, ZNF580, KCNB1, SLC11A1, C2CD4B, DVL3, RHBDD1, NOD2, WWP2, CDC45, ID1, LTC4S, HAMP, CSF3, SERAC1, JAG2, KCNJ16, SEC11C, OR6M1, ATP2B4, C4BPB, SCARB1, C15orf62, RPL31, PCDHGA12, ABCG1, THBD, AHNAK2, CCL3, SPTBN2, MMP3, BCAR1, UNC5B, JUN, ASCL1, PTAFR, PENK, LYN, EPHA5, PPM1A, RAMP3, IGF1, TNIP1, AP1S2, PABPC1, CDK1, SEC13, MAST4, PTPRZ1, COL5A3, ATP11C, VWF, ATG4D, MTNR1B, ALG1, PDE2A, YWHAG, ADAMTS7, PCK2, SUPT3H, NRTN, GATA3, CD2, CTNNBIP1, AMBP, H2BC15, COL13A1, ORC1, RDX, FLVCR2, USP30, ACVR1, TIMM17A, PPARA, RGPD8, AMELX, POT1, FBXO4, HINT1, NOS3, SENP1, SYP, MDM4, PRKAG1, CAVIN3, DHRS9, PLOD2, CNOT8, EPS15, HNMT, CEBPB, LCE4A, SPN, CAMK2D, PRDM4, RFC2, RPS6KA3, PRKCD, GFI1, RPS16, CPNE1, NEK2, IRF4, SEC22B, ATP7B, SPINK4, NISCH, FBXO21, P2RX3, CD180, TICAM1, HIP1, NR1D2, ATP5MC1, VAMP5, GNAO1, PIGG, CCDC39, CCL21, TSPO, SLC6A6, SLC3A1, CSNK1E, SYTL2, ITGB1BP1, PPIP5K1, TAF1, HSPA8, PIK3R2, TBC1D9B, CEP57, TFB1M, FZD7, COX6B1, AKT2, LYPLA2, TAP2, SERINC3, WASHC2C, ATG14, FITM1, RORC, TSC2, SCGB1A1, ZNF304, SOX4, CTSB, TNPO1, CHL1, SNAP23, SELP, UPP1, SYT13, EXOC4, NAV2, PRSS37, KCTD17, RANBP2, CDK5R2, SLC9A6, HLA-DPA1, CXCL6, VPS9D1, APOA2, PRKAG3, RAB15, PSME1, DMRTB1, HSPB1, PASD1, OR4X1, PIP5K1A, PLCG1, ACSM1, PSMD11, CALCA, KRTAP10-11, NTRK3, CASP2, TNFRSF13C, CDKN2B, CD247, MRE11, WNT10A, SEC22A, AKAP13, CX3CL1, TFDP1, RMDN1, UVSSA, ORAI1, CDK8, NAXE, PSMB1, TYK2, GNB1, MAGT1, ICOSLG, PEX19, CTSL, TUBAL3, HAP1, CTSV, F2, PQBP1, CLPSL1, OR2Y1, LDLR, DDX5, HCAR1, OPRL1, IGFALS, FRZB, SPACA9, LSAMP, HTRA2, TNKS2, PPP3CA, VAC14, NAGPA, HTR1A, CHRDL1, RPL6, RASGRF1, CHEK1, SHROOM2, VEGFB, CPT1C, CST1, KCNJ4, MED1, HDAC2, FGD6, HYAL2, ATM, LEFTY2, PTGS1, SETX, EGF, TBC1D1, TNS2, STAT3, AQP1, EIF2AK4, SUMO1, ZEB1, MRPS23, MUC5AC, UNC79, SLC7A3, BRCA1, IFNG, SLC2A4, PPP1R1C, PSPH, RHOA, TRMT1L, RFTN1, SCP2, HEXB, CALHM1, TGFB2, H4C5, ADAMTS1, NTSR1, ALPK1, TAB2, AK2, MOS, STX2, SUV39H2, ATP1B4, SRSF5, EDN1, CCL1, CLDN3, MRPL9, TTC8, NTRK1, PSMD4, IQGAP2, STRA8, HMGA1, SLC35B3, BBS2, FGF9, H3C8, NEFH, AP2A1, DEGS2, UBE2B, GNG2, H4C13, ATF4, SPRY1, HOXA3, NONO, CLTCL1, TRPM2, RPS3, WHAMM, H2BC11, AKR1D1, LCAT, HSD17B10, TGFB1, CNOT9, BAAT, MZF1, DBNL, ARK2C, PLK4, TAF1B, PPM1B, BRD1, TAOK1, SLC1A4, GABRA1, PLCE1, RCHY1, CD58, IGFBP5, LZTS1, GRIA1, BEX2, MUC20, CBL, PTEN, ILK, BCL2, TIMM50, TCTN1, MAPK9, THPO, CEP41, MCMBP, TBXA2R, NLE1, COPS2, NDUFV2, KDM5A, NRBF2, EDNRA, RAP1B, ISOC2, EPS8L1, AGR2, TSC22D1, MASTL, SLC33A1, VAMP4, PSMD3, NOTUM, IL10, CACNA2D4, ATP8A2, CCT2, PLA2G4A, MAN2C1, EIF2S2, MCM2, PCDHGA9, CUX2, NF1, ESPN, HTR2B, SLC1A3, AGPAT5, ZNF335, MAP1B, ZFYVE1, SEC61A1, PKD2, CHP2, DNAJB6, OR9A2, PIF1, DEFB103B, KANSL1, MYBPC3, ACTN2, TBX20, RPS17, DRD1, SYTL1, RPL13, POLR3K, RNASEH2B, WNT3, ALOX5, HSD17B3, ABLIM3, RIPK2, TRIM22, CAMP, PCID2, SULT1A2, SRC, POU5F1, SLC5A4, LTA4H, MAPK14, SYT14, SGPL1, IL18, RPS5, BUB3, PRKAR2B, HEBP1, MOCS2, EFNA5, FGF21, NECAP2, SLC39A8, ATP9A, QPRT, PROK1, RAPGEF2, PROKR2, TINF2, BATF, CTNNB1, LPIN1, POLR3F, GHRH, DSP, CUBN, PKN2, KIF3A, OXT, TAB3, AOPEP, DMRTA1, BCKDK, FOXP3, CCR7, AGTR1, PI16, AGTR2, PBK, DNAH5, USO1, H3C1, FOXO1, RAB1B, MRPL15, EBI3, NDUFA7, ABCC8, FBXO22, ZNF830, FXN, PARD6A, PRAMEF1, IMPDH1, RPS2, GRIN2A, DVL2, KPTN, DCTN2, COX6A1, PIP5K1C, RNF168, ULK2, RAD54B, MVD, HTR3B, ANKRD27, PVR, SERBP1, AVPR1A, GAPDH, IFT88, RPH3AL, NKX2-1, DSC2, DLG1, GREM1, RYR2, PECR, ACVRL1, TPO, TERF1, STC2, NOCT, SPRED1, FUT4, PPIF, KCNE1, DDB2, PSMD13, MRPS28, DMD, SOHLH1, CDKL5, PSME4, SULT1E1, IL21, USP5, KIFC2, PIGP, RAB14, SNRPG, CD44, NMB, FMR1, PSMD5, BORA, EN2, GUCY2D, MMP9, ADCY2, COA8, BMPR1A, TYRO3, CITED1, GNAI3, MAP2K2, WDR75, FKBP4, ACTC1, CD19, AKR1C3, OPN4, CD207, AVPR2, SLC44A2, CASK, TBX15, CHD7, DYRK3, BMP6, CALM3, RO60, PACS2, SCN2A, ZDHHC8, FGFR2, ATP5MC2, LY96, SULT1C2, P2RX2, RBM39, RPS15A, PLXNA3, PIK3CA, WNT2, TXK, NOL3, WNT7A, USP13, KMT2E, CASP8, RASA2, PAFAH1B1, NUP93, MYO1A, RNF216, SLC12A5, EXT2, NDUFB11, NTN1, ADCYAP1R1, GML, GLRX2, PF4, OTC, OR5K1, PTK2B, LAMTOR5
Column: pone.0200003.s006.txt--Unnamed_117

Genes (1240): ATP1A1, CACNG2, GDF2, HRAS, BCAR1, SNRNP70, NR4A2, ANAPC4, PRNP, FKBP6, TIMP3, CDK5, TYW5, ATP6V1E1, ARX, NEFM, LMBR1L, KNTC1, TSEN2, PAK4, CBX1, SVOP, TULP1, HBA2, CASK, TMEM79, SKIC2, LGALS9, PFN1, ORC2, SERPINA6, EIF4A3, GLRA2, PRKCD, IL5RA, PLA2G2F, PPARD, DHX36, JAK3, SIK2, SIRT1, ROM1, HMGCR, HMX2, PPM1D, SF3A3, RAF1, TYMP, SENP2, CEP76, CNR1, CCT2, EPGN, REG3G, JTB, TERF2IP, OMP, H3C3, CHRNA2, SLC61A1, NDUFC1, EIF2S1, ACTR3B, RAB1A, NUMB, IL1A, CATSPER1, TUBG1, TESC, ITPR3, CALY, IFT172, CDKN2A, DUSP12, TMOD3, CAT, RBPMS, CNOT6L, ITGA11, MSX1, SYBU, KEAP1, TSC1, KCNK18, HOXA2, RAPGEF1, PRELID3A, DGKA, LINGO4, GSK3B, P2RY12, GCH1, MAPK8IP2, PIP5K1A, ICAM3, SREBF1, RNF6, GNB2, SDK2, HOXB4, AGTR2, CLCF1, GYG2, CAMK1, HLA-DRB5, ITPR2, CHI3L2, PLCG2, PRKACA, COX4I2, TRMT1L, FLOT2, CENPV, NDST4, ACTN4, CLDN7, PTHLH, RAMP3, SLC26A1, MAP3K8, SEMG1, GPI, ELAVL2, STC1, BNIP3L, MCTS1, MYO5C, TRPM1, GATAD2A, FOXJ1, ADARB1, ACTB, PDSS2, ARF6, GAPDHS, ATP2B4, RAB4A, SEMA6D, TMEM203, CCL2, CLASP1, PARVA, HAS2, ATOH1, DNM1L, MAX, PRKACB, TFEB, PSMD1, ESR2, ERCC8, BAMBI, LEAP2, ATP1A3, APOF, NCKAP1L, AIM2, HES6, SLC9A1, DNAAF2, MAN1A1, AMFR, CARD11, NAA10, RPL9, BARHL2, RPSA, THSD4, PRKN, PTK2, YEATS4, TRIM22, BBS7, PSMA6, CD38, KCNE2, SOD1, SSB, PCSK1N, PDE8B, CALM3, RYR2, GATA4, ATP2B1, SLC36A3, WIPF2, HTR7, RPGRIP1L, LOXL4, ATP2A1, ARIH1, NAP1L5, NKX2-1, AKR1C2, MTDH, BIRC5, PRKAG3, TAF1D, PI4KA, TSHB, GATA3, AK7, STX5, SLC29A4, PROS1, PIGF, PRDM14, ACTR5, YY1, TIMP1, DUSP5, TBXT, DEFB103A, FAT4, FXN, SLC25A15, CNTN4, PADI3, DUSP19, HMG20A, CRHR2, IL1R1, SLCO1C1, AP2A2, MRPL27, NGF, PDGFRA, SEC31B, UXT, RBM5, LEF1, CREM, CEP43, RDH5, ITGB3, PRELID1, CUL5, CEP83, ARPC1A, EPHB3, P2RX2, NIPBL, MRPL16, GJA1, HS3ST3A1, NCAPD3, CASP9, UQCRC1, IL18RAP, ATXN10, CRB2, SPTBN4, B9D1, PXN, PIBF1, GOLGA2, LATS1, ETFBKMT, RNF114, LOX, BYSL, DNA2, NEK6, TNKS, SHTN1, ERP44, SNX4, RPS6, SLC38A2, FURIN, MAJIN, SRC, OR1A1, IL4, BAX, ANG, RNF34, NRP2, JAK2, IGSF9B, PPARA, OPA1, CELF4, CD164, MRPS5, SOS1, UBA6, PDK2, DSG2, S100A9, EDF1, ACAD10, SOCS5, ZEB1, XRN1, PRKCZ, TANC1, ADAM9, TULP3, PI4K2B, FUBP3, HLA-A, BRCA1, GMFG, DHRS3, PAX1, TAF7, CRIPTO, KDM6B, XBP1, GLI2, CITED1, HTR2B, ACSL5, HSPA5, KLHL17, KIF17, DIS3L, RAB11FIP3, PAX6, ALOX12, RBP2, CDC42EP2, NLGN3, NR1H3, CBX2, SAT1, RPS6KA6, ANXA1, DRD3, EGFR, INPP5K, IRF1, TRAF7, PSMD7, WNT3A, ALX4, FBP2, HNRNPA1L2, SRI, FOXC1, CD34, NUMA1, ALB, NEUROD1, NTRK1, FSCN2, ACTN2, H1-3, MYSM1, TGFB3, H2BC13, NEFH, KCNIP3, PPOX, TNNC1, MSX2, FNDC3A, ZC3H8, HTR2C, KRAS, PPHLN1, MAP2K1, RAB11FIP4, RPS16, ROBO2, CCL3, WDR43, FCN1, ITGA5, TUB, FBXO31, HOMER1, AQP9, CARD8, SLC25A25, MRTFA, CLN3, HLA-C, AURKB, PTK2B, MT3, PTPN2, PRKRA, TPR, JAKMIP1, DLX5, IL17A, TLR9, HYAL1, TNF, SIX3, F2R, USP1, ITGB1BP1, TLR3, LHB, PYCARD, PEX10, OR4P4, TGFBR1, NMUR1, SEMA5B, ASIC1, ABCA13, BTK, NDUFS3, CD5, IL4R, TEAD4, SPINT2, MED24, SULT1A2, FGD2, TWF1, SIGMAR1, SUN2, SRF, CHST15, MERTK, PPP3CB, INHBB, CPSF7, NUP54, ACSS2, CCNY, ENDOD1, NME1, ATRAID, PSMD3, PSMB2, EEF2KMT, RUFY3, SMC1A, RIPK1, BAK1, ACKR5, RIC1, NOTCH1, SMAD3, BBS9, HSPA1A, GPX1, LRIG3, ID1, SLC27A2, PTPRN2, COL2A1, PSME1, FSCN1, CENPK, FYN, TP53BP1, SRSF3, IL17RC, CLIC5, RNF41, VSIR, PPP5C, RELN, WDR48, WEE1, NAPA, ELOVL1, ERBB4, SLC26A9, TRAF2, ADRB2, BCL2, UBR7, CLDN8, CYFIP1, RALB, KIF18A, ENG, CHST7, DUSP16, AZGP1, EZR, LSM1, PRSS2, USP47, ZP3, PPAT, ELANE, RIMKLB, NSUN3, HTR3A, CRH, OGFOD3, TBK1, IGF2, SLIT3, HSPA2, DMRTC2, AVPR1B, PSMC6, CACNA1D, GTPBP3, DNMT1, EXOC3L1, BMP8A, KDM3A, BBS12, IL19, FGF1, RPS10, EPRS1, KCNA7, HHEX, EEF2K, THOC5, PRKDC, NFKBIA, ENC1, PSMD5, TNFSF4, MYBBP1A, TUBB4A, SLC22A15, SMG1, F5, PAK1, ACD, TRPC4, FBXW8, RPH3AL, WRN, CASP12, RUVBL1, ADRA2A, ALG5, MPPE1, LAMP3, SERINC4, ZMPSTE24, TAF1A, IL12B, EDA, CYP4Z1, ACER3, CTC1, OPHN1, MCM7, TJP1, RCC1, MAT2B, ABCG5, DRD2, APBB1, GAL, MAP1LC3B, FOXD1, FKBP4, ZBTB1, ABCG8, ADAM17, TNFRSF10C, SDS, RELA, NCOA3, RND2, FOXN4, LOXL2, IL20RB, TUSC2, H3-3B, MAT1A, SEMA4A, PDGFA, SLC17A7, IFT80, GPHRA, CEP19, PDLIM5, TRPC5, SKA1, ATP6V0A1, GGT1, ZMAT4, GHRL, RMND1, MMP9, SYK, CD74, DDX11, LPCAT1, NRXN3, GLCE, DMAP1, BCL2L12, DUSP3, WDR33, TXN, HCLS1, PGAP1, SLC29A3, RAD51C, FAM161A, TRAPPC4, FGF16, NEK2, TUBD1, COL4A1, CYP7A1, CHMP4C, LYPLA1, CLDN3, SGO1, TBX21, PEX3, LUZP4, RAB12, SNCAIP, MYF6, PAPOLB, SHMT1, GALC, ARRB1, PRKCE, CCR5, CD47, FMO1, IGFBP2, OR5D13, UBAC2, COMMD7, ANAPC10, FLNA, ZYX, WDR11, CCNE1, AGXT, BAIAP2L2, ASGR1, AMIGO1, CHRNA6, KIAA0753, COLQ, CDC42, FER, SETD4, CARF, FGF20, STX7, NR2F2, ITGA6, MBTPS1, SOX18, CDH23, CA2, STARD9, ATOH7, OR10V1, STX2, GNA15, KCNH5, GNG4, MDM2, MAP9, AKAP8L, NEXN, PSMB10, ATG5, HNF1B, POLR1C, PSMA3, TSPY2, GK, MYO10, RANBP2, POLG, AIF1, APOE, ISG20, KAT2B, WFIKKN2, PCP4, CADPS2, BRCC3, EDN1, HRK, GRIA1, IKBKE, MAPK9, SPP2, MTNR1B, RGPD3, IL26, SAT2, CUL4B, USP7, H4C3, NEBL, AGER, SULF1, DSC2, ZNF268, EXOSC6, C1QA, S1PR5, ADGRG3, ILK, CHUK, CARD9, RPL13A, MARCKS, TRPV4, KRTAP5-1, OTOGL, RARG, SPRY2, PRKAG2, TNNI3, JUP, PDE4B, ANPEP, FARP2, ITGA7, SLC44A3, CD55, CYBA, RNF126, FGF7, INSL4, CNGA4, P2RY2, CELSR3, DDX39B, PER1, IMPDH2, ADAM8, UBA52, HBB, SLC13A2, PPIG, NT5C1A, QSOX1, LENG9, CD151, DEFB135, PTGS2, CEP72, NFIB, TRPV2, STX8, ADO, GIPR, ERAP1, RRM1, IKBKB, GPX4, DCX, DIRAS3, NLGN2, SOCS3, DACT1, SFRP1, HCN1, RAB13, TAOK3, BMAL1, PLA2G6, HSPB1, ATP6V0B, CIB1, THEMIS, SHROOM2, SURF4, MAPK8IP3, TWIST1, PRDX4, TAF9, USP49, OR2A14, SNX10, SPI1, MED1, OR5H6, BFSP1, KIF4B, RIPK2, MAP1S, SDC4, WBP11, PTEN, IL13, MYC, PSMC5, NAPRT, TNFRSF13C, EPHA3, GPR6, PSMF1, FOSL1, VPS4B, KMT2E, ACOX2, LIPG, CAMK4, TREM1, U2AF1, MAP2K2, SIGLEC14, GPAM, RIPPLY3, EIF4ENIF1, HNRNPK, CCL7, SLC67A1, EIF2AK2, TIAM1, HOXB3, SPTLC2, ARF3, CEBPG, CXCL10, GIMAP1-GIMAP5, LIN28A, UBE2B, DDX3X, RFX6, CD36, SLC1A3, FGFR2, CPNE6, LOC102724197, ZPR1, PARP1, IKBKG, FLT3, YWHAE, SYT17, HES1, GALNT8, IL27, GTF2F2, ATP5IF1, SLC2A8, LEO1, LIMK1, NOP14, ITGA4, FMO2, GRHL1, CXCL1, KIF3C, PRSS57, SLC22A9, KIF2A, PROX1, OPRM1, GDI1, KNL1, GTPBP4, EYA2, STAT5B, OR6C70, IRF7, SLC7A6, STAT1, JSRP1, SLC10A3, SYNE1, PANK2, MID1, SEC61B, PDCD10, B3GAT3, ZMYND11, STRADB, IL5, KRIT1, VNN1, BECN1, PTGES2, ITGA2, E2F2, OTX1, CCL13, GNA12, AGO1, UGGT2, EDEM1, PPP3CA, UBE2I, SEMA3A, BLOC1S6, HOXB9, PPP1R16B, ASPH, GNAS, FANCL, PCBP4, POU4F1, UBL4B, BRINP2, SEH1L, PALM, BAD, DCUN1D2, VCAN, OSBPL6, ENO1, TRAF3, TOB1, ANK2, CD8A, ABCA4, SLC25A6, MECOM, TNFSF13B, TNFRSF11A, PIK3R1, PCNA, LRP8, C7, ABHD10, DCTN1, YWHAB, PDHA1, CCK, EFNB2, MAPKAPK5, FGF10, CNGB1, ATAD1, ADAMTSL1, DYRK1A, ATP6V1H, IGF1, BMP10, EZH2, ABCA7, TRMT61A, DPYSL4, GNPDA1, STT3A, KIF5C, BCAS3, CDK2, NME5, ACP2, MED31, INPPL1, TLK2, SLC26A2, RIDA, ENPP1, PPP1R15A, UCHL1, PAK2, GSN, CYP7B1, CFLAR, DENND1C, TAAR1, ELK4, NR5A2, MESP1, GABRB2, FBXO43, GNG8, PPBP, OR10J1, PPP1R3C, RAC2, LCE4A, STAR, SLC2A1, NEK9, EIF2AK4, HNRNPA3, PDGFB, VCP, CST4, IL15, CHD5, H3C7, EDN3, CKS2, CDH3, NUP210, HMOX1, AOC3, SLC34A2, WWTR1, MITD1, SPTA1, CAB39, GPT2, POMC, RAP1GAP, DDR1, NCK1, SLC15A3, IL23R, MAPK7, RB1, NHLRC1, KYNU, SCN2B, COX8A, ABCD3, CREB3L2, SLC44A1, PRKD1, RBPJ, FBXL22, SOX11, STX10, SMAD4, AKAP12, NDUFA13, SHH, ARL8B, TRIM32, CD1C, DYNC2H1, FGF9, REPS1, EXTL1, RARB, BAZ1B, CCL8, HAVCR2, ARHGAP30, CALR, NRGN, BMP4, PITX2, NPY5R, H2AB3, CD24, HAX1, C1QBP, ATP5F1D, PLAGL1, HDAC2, ATAD2, RPS27A, MICB, ZFYVE1, KIF5B, SCARB1, VPS39, PGA5, G6PD, KIF14, PARK7, EXOSC5, MCUR1, NKX2-8, PDE2A, MLIP, OSR1, KRT25, ABL1, STX1A, NUP160, NGFR, CHMP4A, CSK, SLAMF1, IL23A, KHSRP, GRHL3, UQCRH, GABRR1, LPAR1, NF1, COL5A1, VASP, SCN1B, TRPA1, CX3CR1, ITCH, STK4, ZC3H12A, SACK1D, OXT, RASSF9, SLC25A12, FUT3, SAMM50, AHCYL2, CLIP1, BBS4, SDCBP, AP3S1, SOD2, ARHGAP32, GDF3, AXIN1, SIAH2, RGN, PPP2R3A, KIFAP3, RDH8, MMP2, STIP1, GABRG3, PRDM5, PSME2, NPY2R, ADRA1D, OSM, NOG, NDUFB6, GPR3, EGFLAM, TLR6, IGF2R, SKIC8, BPNT2, LHCGR, DOK4, SEC14L1, CYLD, BIN2, TLR7, RBL1, PSMB4, NEGR1, INSR, MLX, TGFB1, CASR, PPP1R14C, CXCL5, ERBB2, CDK5RAP1, ADCY6, CFL1, KAT6A, KCNQ2, MAL, RET, IRS1, FGF18, APOH, TXNDC8, SLC2A4, TMEM231, RRAS, VAMP7, CITED2, PCOLCE2, BMPR2, AP1M1, YY2, NPC1, INTS11, SGSM2, NECTIN1, HDAC1, RPS18, XPO7, CACNG8, DPP10, EEF2, PINK1, IKZF3, KCNK4, PPP2R1B, BRD8, SS18L1, NTRK2, SLC30A3, ANKRD1, NFATC4, PTCH1, HOMER2, DIS3, MACF1, ATIC, RSPH4A, KCNH6, ACBD6, MTOR, SLC39A10, PLK1, SEMA3E, SLC4A2, XPO5, ATP6V0D1, CSNK2A1, SLC27A1, GNB3, GRPR, H2AC12, TNK1, POU4F2, CCNT2, RAB31, AMELX, ENO3, RAPGEF3, WARS2, RRP7A, P2RX1, FGFR1, FGFBP1, GRID2, FLT4, ARK2C, LPCAT4, RGS7, APLN, BMP6, TAP1, LGMN, DCTN2, TFPI, SLC5A9, NDUFAF2, PLSCR1, GLI3, SLC7A2, CYP1B1, VPS52, IL6ST, VAPA, RIMS1, PLCB2, KIFC2, AVPR1A, ODAD1, LEMD3, CXCR3, TRABD2A, PSMD4, LRRTM1, DPM3, UBE2L3, MAPK11, CD3E, RAB35, CUL1, DNAJA3
Column: pone.0200003.s006.txt--Unnamed_118

Paper: PMC6049916 (part 43 of 145)
